Paper: PMC12221448
Gene lists read by software from the paper's tables and supplementary files (Rummagene). Names were converted to human gene symbols, whatever the organism studied; row order is not kept.

Column: mmc1.docx-1-Genes
Genes (11): FAS, LRAT, RBP1, RBP4, SCARB1, SCD, STRA6, TTPA, TTR, VDR, VLDLR
